Source: Rummagene, which extracts columns of genes from supplementary tables. Genes are given as human symbols even where the study used another organism, and not in the table's order.

Genes (319): AADACL4, AAGAB, AARS1, ABCA3, ABCA9, ACSM2B, ADAM9, AK9, ALG1, ANKRD20A1, ANKRD30A, ANXA4, AP3S1, AP4E1, AQP11, ARFGEF2, ARHGAP11A, ASTN1, ATAD3B, ATM, ATP2A3, ATP9A, BCLAF1, BCR, BMPR1A, BMS1, BRD8, C12orf57, C1QTNF9, CAD, CADM3, CAMTA2, CATSPERB, CDC27, CDK7, CEACAM7, CENPH, CFAP91, CFH, CFHR2, CFTR, CHD6, CHUK, CHURC1-FNTB, CIT, CLCC1, CLIP1, CNTNAP3, COA6, COL6A3, COP1, COPS6, CPSF3, CREM, CRYZ, CST4, CXADR, CYP2A6, CYP4A11, DAB1, DAND5, DCC, DCHS2, DCTN3, DHX57, DISP2, DNAJC13, DPY19L1, DPY19L2, DPY19L4, DZIP3, EBF1, EIF2AK4, EIF2D, EIF2S2, EIF5B, ENTPD5, EP400, EPS8L3, EXOSC1, EYA3, FBXW10, FCGBP, FCGR2A, FCGR3A, FERMT1, FHOD1, FKBP9, FLG, FNDC3B, FOLH1, FRG1, GABRB3, GEMIN5, GFM1, GLUD1, GPATCH8, GRAMD1C, GSAP, GTF2IRD2B, GTF3C6, GXYLT1, HBG2, HECTD1, HERC2, HMSD, HRNR, HSD11B1, HSD17B7, HYDIN, IGDCC3, IL1R2, IL32, INTS4, IQCB1, ITIH1, KALRN, KANK4, KDM5B, KIAA1958, KIR2DL3, KIR3DL1, KIR3DL2, KLF5, KMT2C, KMT5A, KPNA2, KRT6B, KRTAP10-6, LAMA4, LARP4B, LILRA2, LILRB3, LNX1, LNX2, LRP2, LRRC37A3, LYSMD3, MACF1, MAST1, MBD4, MCOLN3, MCUB, MDP1, MED12L, METTL14, MGAT5, MIB1, MOB2, MORN3, MPV17L, MRPL3, MSH3, MT1X, MTERF4, MTHFD1L, MTOR, MTTP, MUC17, MYH11, NBPF11, NBPF14, NBPF15, NDUFS2, NEUROD4, NFATC3, NIPBL, NMNAT1, NOP56, NOX4, NPC1L1, NSD1, NT5C2, NUP205, NUP210L, NUP50, ODAD2, OR10G4, OR10G8, OR11H1, OR11H12, OR1L4, OR2T27, OR2T3, OR2T33, OR5H1, OR6C1, OR7A17, OR8B2, OR8U8, ORC3, OSBPL10, OSBPL6, OSMR, OTUD4, PANX3, PAPPA, PARD3, PARP4, PCDHB13, PCDHB2, PCMTD1, PCNX1, PDE4DIP, PIP4K2C, PLA2G12A, PLEKHA6, PM20D1, PNRC2, POLR2A, POLR2J3, POTEB, POTED, POTEG, PPFIA3, PPIAL4A, PPP1R18, PRAMEF1, PRAMEF14, PRAMEF2, PRAMEF22, PRAMEF4, PRDM2, PRDM9, PRICKLE1, PRKCG, PRKCH, PSG2, PSG6, PSIP1, PSPC1, PTCD3, PTPRG, PTPRO, QRSL1, RAB3GAP2, RAB3IP, RABEP1, RABL3, RAD21, RAET1G, RAP1GDS1, RBAK-RBAKDN, RECQL, REDIC1, REV1, RFC4, RFPL2, RGPD1, RHEB, RHPN2, RNF121, RNF145, RPL3, RPSA, RUMY2, RUNDC3B, SAMD15, SBNO1, SCAF8, SCPEP1, SF3B1, SH3RF1, SIPA1L3, SLC13A1, SLC30A5, SLC38A11, SLC6A6, SLC9B1, SP110, SPAG1, SPIDR, STRADB, TARBP1, TBATA, TBC1D26, TBC1D3F, TEKT4, TEX30, TIMM23, TKTL2, TMBIM4, TMBIM6, TMEM123, TMEM236, TNRC6A, TOM1L1, TPR, TPTE, TPTE2, TSPAN2, TTLL7, UBC, UBXN2A, UGDH, UGT2B11, UGT2B28, UPK1B, USP17L2, USP37, USP4, USP6, VAMP3, VDAC1, WIPI2, XPO5, XPR1, ZC3H11A, ZNF280B, ZNF285, ZNF347, ZNF430, ZNF502, ZNF626, ZNF701, ZNF705A, ZNF75A, ZNG1A, ZNRF2
Column: 2047-217X-1-12-S5.xls-Table_S2B-Unnamed_11
Caption: that approximately 40% of the heterozygotes had one allele dropout (ADO) ( Additional file **5**)  Additional file 5Table S2. Somatic mutations in this TCC patient. (A). Summary of somatic mutation count in this TCC patient. (B). Annotation of somatic mutations in this TCC patient. (C). Somatic mutations in the single cell population this TCC patient  Click here for file

Genes (505): ABCA6, ABCC11, ABCC9, ACACB, ACAD10, ACIN1, ACTB, ACTG1, ACTR6, ADAM10, ADAM9, ADAMTS16, ADAMTS5, ADAMTS6, ADAMTS9, ADAMTSL3, ADCY2, ADD2, ADGRG4, ADH7, AGL, AHCTF1, AHNAK, AKAP6, AKAP9, ALMS1, AMBRA1, ANK2, ANK3, ANKHD1, ANKLE2, ANKRD11, ANKRD30B, APLNR, APOB, ARHGAP21, ARHGAP30, ARHGEF10, ARID1A, ARID4A, ASH1L, ASPM, ASTN1, ATG2B, ATM, ATP10A, ATP8A2, ATP8B1, ATRN, BAZ1A, BAZ1B, BLTP1, BMPER, BRAF, BRCA2, BRWD1, C1orf87, C2CD3, C9, CABIN1, CACNA1S, CAD, CALCR, CAP2, CATSPERE, CATSPERT, CCDC170, CCDC18, CCM2, CD109, CDH10, CDH9, CEMIP2, CENPE, CEP112, CEP126, CEP192, CFH, CFTR, CHD2, CHD4, CHD6, CLCA4, CLEC4E, CLSPN, CNGB1, CNTNAP2, CNTRL, COG3, COL12A1, COL15A1, COL17A1, COL22A1, COL6A3, CORIN, CPAP, CRACD, CREBBP, CRNKL1, CSDE1, CSMD3, CUBN, CUL5, CUZD1, CYP11B2, DCAF12, DCDC2, DCHS2, DELE1, DENND2A, DEPDC5, DHX57, DIS3, DMD, DMXL1, DNAAF11, DNAAF9, DNAH3, DNAH5, DNAH7, DNAH8, DNAH9, DNAI3, DNHD1, DOCK8, DOP1A, DPH7, DPYSL3, DSCAM, DST, DUOX2, DYNC1H1, EDN1, EDRF1, EFCAB13, EGF, EIF2AK3, ELAPOR2, ELOA2, ENPEP, ENPP3, EP300, EP400, EPB41L3, EPG5, EPHA3, EPS15, ERBB2, ERBB3, ERCC2, ERICH3, ESPL1, EXO1, FABP1, FAT2, FAT4, FBN1, FBN3, FBXO30, FER1L6, FGA, FIG4, FIGN, FLG, FLT4, FMO1, FMO2, FMO3, FREM2, FRY, FYCO1, GART, GIGYF2, GOLGA3, GOLGA4, GOLGB1, GPR158, GPRIN3, HECTD1, HELB, HERC2, HFM1, HIVEP1, HMCN1, HNRNPUL2, HPR, HRAS, HSP90AA1, HUWE1, HYDIN, IFIH1, IFT54, IFT81, IGDCC3, IGSF10, INTS14, IPO5, IRF6, ITGA10, ITIH5, ITSN1, ITSN2, JADE1, JMJD1C, KALRN, KANK4, KCNQ5, KCNS3, KDM3A, KDM5B, KDM6A, KIAA1958, KIDINS220, KIF15, KIF16B, KIF1B, KIF21A, KIF21B, KIF27, KIF2C, KL, KMT2A, KMT2C, KMT2E, KMT5B, KNG1, KPNB1, KRAS, KRT27, LAMA1, LAMA2, LAMA3, LAMA4, LILRA6, LMTK2, LNX1, LNX2, LRBA, LRP1, LRP1B, LRP2, LRPPRC, LRRC17, LRRC7, LRRCC1, LRRIQ3, LRRK2, LY75, LYST, MACF1, MAP1A, MAP3K1, MAP3K3, MARK4, MASP1, MAST2, MBD6, MCCC1, MCM3AP, MDN1, MECOM, MIA3, MINAR1, MKI67, MLIP, MMEL1, MPHOSPH9, MSR1, MTOR, MTRR, MUC16, MUC17, MUC6, MXRA5, MYCBP2, MYH7, MYH8, MYO16, MYO3A, MYO5A, MYO6, MYOM2, NCOR1, NELL1, NF1, NFE2L3, NHS, NID2, NIPBL, NLGN1, NLRP2, NLRP7, NLRX1, NMT2, NOTCH2, NPR2, NR4A3, NRIP1, NSD1, NUTM1, NXPE1, OPHN1, OR10J1, OR2B2, OR5H1, OR6K3, OSBPL8, OTOP1, P4HA1, PADI4, PAPPA, PARD3, PARP12, PARP4, PCDH12, PCDH15, PCDH18, PCDHA5, PCNX1, PCYOX1, PDZD2, PDZRN4, PEG3, PEX1, PHC2, PIGR, PIK3CA, PIK3R4, PKD1L1, PKDREJ, PKHD1, PKN2, PLB1, PLEKHH2, PLXNA4, PLXNC1, POLR2A, PPEF2, PPFIBP1, PPRC1, PRDM10, PREX2, PRPF8, PRTG, PSG6, PTPRZ1, RAI14, RANBP2, RB1, RBM19, RBMX, RELN, RETREG2, REV1, RHOA, RIGI, RIOX2, RNF113A, RNF19A, RNF213, RP1, RXRA, RYR1, SACS, SALL1, SALL4, SBF2, SCN11A, SEMA6D, SEMG1, SENP6, SETBP1, SGO2, SH3RF1, SHPRH, SIDT1, SIN3A, SIPA1L2, SKAP1, SKIC3, SLC12A3, SLC25A14, SLC26A8, SLC2A9, SLC30A7, SLC44A2, SLC4A1AP, SLC4A7, SLC4A8, SLC5A11, SLC5A5, SLC5A7, SLCO2B1, SLIT3, SLITRK3, SLITRK6, SLMAP, SLU7, SMARCA4, SMARCAD1, SMARCC1, SMC1A, SMC1B, SMURF1, SORCS3, SORL1, SP1, SPAG17, SPATA31E1, SPEN, SPTA1, SRCAP, SREBF2, SRP54, SRRM2, ST3GAL5, STAG2, STAM, STXBP5L, SYBU, SYNE1, SYNE2, TAF1, TAF2, TAF5L, TAOK3, TASOR, TBC1D1, TBC1D4, TDRD1, TDRD6, TECTA, TEP1, TET1, TEX15, TG, TLN2, TMBIM4, TNC, TNKS2, TNS1, TP53, TP63, TPO, TPP2, TRIM60, TRIP11, TRPS1, TRRAP, TSC22D1, TSHZ3, TTBK2, TTC3, TTF2, TTN, TUBGCP3, TYRO3, UBAP2, UBR1, UBR4, UBR5, UNC13B, UNC79, UPP2, USF3, USH2A, USP21, USP28, USP34, USP36, USP38, USP9X, VIL1, VPS13B, VPS13D, WDFY3, WDR36, WDR6, WNK1, WRN, WWC1, XIRP1, XIRP2, ZBTB21, ZFHX3, ZFYVE26, ZNF117, ZNF148, ZNF208, ZNF229, ZNF235, ZNF280D, ZNF334, ZNF337, ZNF382, ZNF438, ZNF462, ZNF473, ZNF540, ZNF626, ZNF638, ZNF804A, ZNF804B, ZNF831, ZNF84
Column: 2047-217X-1-12-S9.xls-Table_S3-Unnamed_1
Caption: Next, we surveyed the identified commonly mutant genes in an additional cohort of **9**  Additional file 9Table S3. A list of somatic mutations identified in the cohort of 99 TCC patients  Click here for file

Genes (39): ABCA9, ASTN1, ATM, BMPR1A, CDC27, CNTNAP3, COL6A3, CYP4A11, DHX57, EPS8L3, FCGR3A, FERMT1, GEMIN5, GPATCH8, KIAA1958, LARP4B, METTL14, MIB1, NFATC3, NIPBL, NOP56, NUP210L, OR10G4, OR10G8, OR5H1, PANX3, PNRC2, PRAMEF14, PRICKLE1, SAMD15, SF3B1, SP110, STRADB, TKTL2, UBXN2A, UGT2B11, UPK1B, USP37, ZC3H11A
Column: 2047-217X-1-12.pdf-2-MTTP

Genes (40): ABCA9, ASTN1, BMPR1A, CDC27, CFAP91, CFTR, COL6A3, CYP4A11, EPS8L3, GEMIN5, GPATCH8, KIAA1958, LARP4B, MBD4, METTL14, MIB1, MTTP, NEUROD4, NFATC3, NOP56, NUP210L, OR10G4, OR10G8, OR5H1, PANX3, PNRC2, PRAMEF14, PRICKLE1, SAMD15, SF3B1, STRADB, TKTL2, UBXN2A, UGT2B11, UPK1B, USP37, VAMP3, XPR1, ZC3H11A, ZNF502
Column: 2047-217X-1-12.pdf-2-Unnamed_0

Genes (16): ASTN1, CDC27, CFTR, DHX57, EPS8L3, LARP4B, MBD4, NIPBL, OR10G4, OR10G8, OR5H1, PANX3, SF3B1, STRADB, UPK1B, VDAC1
Column: 2047-217X-1-12.pdf-3-PNRC2

Paper: PMC3626503
